Paper: PMC8851937
Gene lists read by software from the paper's tables and supplementary files (Rummagene). Names were converted to human gene symbols, whatever the organism studied; row order is not kept.

Column: dgab756.nxml--Gene_name
Caption: The top 20 most upregulated proteins from SA and VA are shown in **Table 2**  Top 20 most upregulated proteins of SA and VAALPLSLC38A10KIAA1217GLIPR2CLIC6PRPSAP1TLCD2NOTCH3CORO2BPELOFKBP9DIABLOMMEGLB1ENPP1SIL1CD9RCN3FARP1CD248TFRCIGSF1ALDH1L1ASMTLDPP4BGNPRELPAHSA1APCSLUMASPNGPD1LPTMSEZRGMPSALOX15AGPAT9OGNANXA8L2PDAP1
Genes (26): AHSA1, ALDH1L1, ALOX15, ANXA8L1, ASMTL, CD9, CLIC6, CORO2B, DIABLO, DPP4, ENPP1, EZR, FARP1, GLIPR2, GMPS, GPD1L, IGSF1, KIAA1217, MME, PDAP1, PELO, PRPSAP1, PTMS, SLC38A10, TFRC, TLCD2
